Source: Rummagene, which extracts columns of genes from supplementary tables. Genes are given as human symbols even where the study used another organism, and not in the table's order.

Genes (17): BPIFB4, CFAP61, CFAP65, CYB5R2, DNAH3, DZANK1, KDR, KLHL5, OR10A6, OR51F1, SCFD2, SMG7, SMIM22, TNFRSF1A, TPR, TSC2, ZSWIM6
Column: Table5.XLSX-Sheet2-Supplementary_Table_3_Variants_identified_by_WES_following_bioinformatic_analysis_for_family_3
Caption: Click here for additional data file

Paper: PMC8841411
